Paper: PMC4384980
Source: Rummagene, which extracts columns of genes from supplementary tables. Genes are given as human symbols even where the study used another organism, and not in the table's order.

Column: 40169_2014_Article_40.nxml--Unnamed_0
Genes (8): ACE, SELL, CXCR2, CXCR1, SELPLG, CCR5, CCR2, SPN
